Paper: PMC11274532
Gene lists read by software from the paper's tables and supplementary files (Rummagene). Names were converted to human gene symbols, whatever the organism studied; row order is not kept.

Column: biomolecules-14-00850.nxml-Table_1-Gene_Abbreviation; biomolecules-14-00850.nxml-Table_2-Primer
Genes (10): ACTB AKR1C1 CYB5A CYP2E1 SULT1A1 SULT1E1 SULT2A1 UGT1A1 UGT1A6 UGT2A1

Column: biomolecules-14-00850.nxml-Table_4-Unnamed_0
Genes (11): AKR1C1 CYB5A CYB5R1 CYB5R3 CYP2E1 SULT1A1 SULT1E1 SULT2A1 UGT1A1 UGT1A6 UGT2A1
